Paper: PMC6544656
Gene lists read by software from the paper's tables and supplementary files (Rummagene). Names were converted to human gene symbols, whatever the organism studied; row order is not kept.

Column: 41398_2019_Article_486.nxml--Gene_symbol_human
Caption: in the tgDISC1 rat and the two independent human cohorts is provided in Table **3**  Overview table summarizing the different targets tested in rat and human cohortsTargetRGS1CCL4NKG7C3IL12RB2DISC1IFNGIL13RA1SLC27A2CCR5SERPINB1KMOFPR2JAK2IL1BCD14NKp46CD4CD8BCD3gCD11b
Genes (19): C3, CCL4, CD300C, CYP4F2, FPR2, H2AC18, IFNG, IL12RB2, IL13RA1, NKG7, OR1L6, PLA2G7, RGS1, RPL10, SCIMP, SERPINB1, SLC27A2, TMEM223, TSPAN31

Column: 41398_2019_Article_486.nxml--Unnamed_0
Genes (18): C3, CCL4, CCR5, CD14, CD4, CD8B, DISC1, FPR2, IFNG, IL12RB2, IL13RA1, IL1B, JAK2, KMO, NKG7, RGS1, SERPINB1, SLC27A2
